Paper: PMC11471619 (part 5 of 5)
Gene lists read by software from the paper's tables and supplementary files (Rummagene). Names were converted to human gene symbols, whatever the organism studied; row order is not kept.

Column: 41587_2023_2030_MOESM3_ESM.xlsx-Supp_Data_7__D15_OBH_summary-Unnamed_76; 41587_2023_2030_MOESM3_ESM.xlsx-Supp_Data_7__D15_OBH_summary-Unnamed_125
Genes (1034): AARS1, AASDHPPT, ABCC1, ABCD1, ABCD3, ABCE1, ABCF2, ABHD16A, ACAA1, ACAA2, ACACA, ACAD11, ACAD9, ACADM, ACADVL, ACAT1, ACIN1, ACLY, ACO2, ACOT13, ACOT7, ACOT8, ACOX1, ACSL3, ACSL4, ACTG1, ACTL6A, ACTN1, ACTN4, ACTR1A, ACTR2, ACTR3, ADAM10, ADAM17, ADAR, ADGRG6, ADH5, ADK, ADO, ADSL, ADSS2, AGK, AGPAT1, AGPS, AGR2, AHCY, AHNAK, AHNAK2, AIFM1, AIMP1, AIMP2, AK2, AKAP12, AKR1A1, AKT2, ALDH18A1, ALDH1A3, ALDOA, ALG6, ANLN, ANPEP, ANTXR2, ANXA1, ANXA11, ANXA4, ANXA5, ANXA7, AP2A2, AP2B1, AP2S1, APEH, APEX1, API5, APMAP, APOE, APRT, ARCN1, ARL6IP6, ARPC1B, ARPC2, ARPC3, ASNS, ATG3, ATIC, ATL3, ATP2A2, ATP2C1, ATP5F1A, ATP5F1B, ATP5F1C, ATP5MK, ATP6AP1, ATP6V1A, ATXN2L, AUP1, B4GALT3, B4GALT7, BAG2, BAIAP2L1, BANF1, BCAP31, BET1L, BMPR1A, BOP1, BUB3, BZW2, C18orf32, CAD, CALML5, CALR, CAND1, CANX, CAP1, CAPG, CAPN1, CAPN2, CAPZA1, CAPZB, CARS1, CAT, CAV1, CBR1, CBX3, CCAR1, CCN1, CCNB1, CCT2, CCT3, CCT4, CCT5, CCT6A, CCT7, CCT8, CD151, CD44, CD47, CD63, CD70, CD81, CD9, CD99, CDC37, CDC42, CDCP1, CDKAL1, CERS2, CFL1, CHORDC1, CISD2, CKAP4, CKAP5, CKB, CLDN3, CLIC1, CLN3, CLTC, CLUH, CMPK1, CNDP2, COL18A1, COMT, COPA, COPB1, COPB2, COPG1, COPS4, CORO1B, CORO1C, COTL1, COX5B, COX7A2, COXFA4, CPD, CPNE1, CPNE3, CPT1A, CRABP2, CROT, CRYZ, CS, CSDE1, CSE1L, CSTB, CTBP2, CTDNEP1, CTNNA1, CTNND1, CTPS1, CTSD, CTTN, CUL1, CUL4B, CXADR, CYB5B, CYCS, CYSTM1, DAD1, DAGLB, DARS1, DBN1, DBNL, DCD, DDAH1, DDB1, DDOST, DDX1, DDX17, DDX21, DDX39A, DDX39B, DDX46, DDX47, DDX5, DDX6, DECR1, DECR2, DENR, DERL1, DHCR24, DHCR7, DHX15, DHX9, DIAPH1, DLAT, DLD, DNAJB1, DNAJC5, DNM1L, DNM2, DPP3, DPP9, DPY19L3, DPYSL2, DRG2, DTYMK, DUT, DYNC1H1, DYNC1I2, ECH1, ECHDC1, ECHS1, EEF1B2, EEF1D, EEF1G, EEF2, EFCAB14, EFTUD2, EGFR, EHD1, EHD4, EIF2A, EIF2AK2, EIF2S1, EIF2S2, EIF3A, EIF3B, EIF3D, EIF3E, EIF3F, EIF3I, EIF3K, EIF3L, EIF3M, EIF4A3, EIF4G1, EIF4G2, EIF5B, EIF6, ELAVL1, ELOVL1, EML4, ENO1, EPB41L2, EPHA2, EPRS1, ERG28, ERGIC1, ERGIC2, ERGIC3, ERH, ERP29, ESD, ESYT1, ESYT2, ETF1, ETFA, EWSR1, EZR, FABP5, FAM162A, FAM219A, FARSB, FASN, FBL, FEN1, FH, FKBP4, FLNA, FLNB, FLNC, FLOT1, FSCN1, FUBP1, FUS, FXR1, G3BP1, G6PD, GANAB, GAPDH, GART, GBF1, GCN1, GDI1, GDI2, GEMIN5, GFM1, GFPT1, GGH, GHITM, GLOD4, GLRX3, GLS, GMPS, GNA11, GNA13, GNAI3, GNAQ, GNAS, GNE, GNG12, GOLGA7, GOT1, GOT2, GPI, GPRC5A, GPX8, GRHPR, GSR, GSS, GSTO1, GSTP1, GTF2F2, GTF2I, GTPBP4, GYG1, H1-0, H1-5, H3-7, H4C1, HACD3, HADHA, HADHB, HARS1, HCFC1, HDAC1, HDLBP, HEATR1, HINT1, HK1, HLA-A, HLA-C, HM13, HMOX2, HNRNPA0, HNRNPA2B1, HNRNPA3, HNRNPAB, HNRNPD, HNRNPF, HNRNPH1, HNRNPH3, HNRNPK, HNRNPL, HNRNPM, HNRNPR, HNRNPU, HP1BP3, HPRT1, HRAS, HSD17B10, HSD17B12, HSD17B4, HSDL2, HSP90AA1, HSP90AB1, HSP90B1, HSPA4, HSPA4L, HSPA5, HSPA8, HSPA9, HSPB1, HSPBP1, HSPD1, HSPE1, HSPH1, HTATSF1, HUWE1, HYOU1, IARS1, IARS2, ICAM1, IDE, IDH1, IDH2, IDH3A, IER3IP1, IFIT2, IFIT3, IGF2BP1, IGF2BP2, IGF2BP3, IGF2R, IGSF8, IKBIP, ILF2, ILF3, IMMT, IMPA1, IMPDH2, INF2, IPO4, IPO7, IPO9, IQGAP1, ITGA2, ITGA3, ITGA6, ITGB1, JAM3, JUP, KARS1, KDELR1, KHDRBS1, KHSRP, KIAA0319L, KIAA2013, KIF1A, KIF5B, KPNA2, KPNA4, KPNB1, KRT18, KTN1, LAMTOR1, LANCL1, LAP3, LARS1, LASP1, LDHA, LDHB, LETM1, LGALS1, LGALS3, LIMA1, LMAN1, LMAN2, LMF2, LMNA, LMNB1, LNPEP, LRP10, LRPPRC, LRRC47, LRRC59, LSM6, LSR, LTA4H, LUC7L2, LXN, LYPLA1, M6PR, MACROH2A1, MAGT1, MANBAL, MAP2K1, MAP4, MAPK1, MAPRE1, MAT2A, MAT2B, MATR3, MCCC1, MCM2, MCM3, MCM4, MCM5, MCM6, MCM7, MDH1, MDH2, ME2, MFGE8, MGST3, MICA, MICAL2, MICB, MIF, MLEC, MOGS, MREG, MRPL14, MSN, MT-CO2, MT-ND4, MTCH2, MTDH, MTHFD1, MTPN, MVP, MX1, MYADM, MYBBP1A, MYG1, MYH10, MYH9, MYL6, MYO1B, MYO1C, MYO6, MYOF, NAA15, NAMPT, NANS, NAP1L1, NAP1L4, NARS1, NASP, NAT10, NAT14, NCEH1, NCLN, NDC1, NDUFB4, NES, NIBAN2, NIT2, NME1, NMRAL1, NMT1, NNT, NONO, NOP2, NOP56, NOP58, NPEPPS, NPM1, NRAS, NRP1, NSDHL, NSF, NSUN2, NUCLEOLIN, NUDC, NUFIP2, NUP155, NUP205, NUP210, OAT, OGDH, OLA1, OPA1, OTUB1, OXSR1, P4HB, PA2G4, PABPC1, PABPC4, PAFAH1B1, PAICS, PAK2, PAK4, PARK7, PARP1, PCBD1, PCBP1, PCNA, PDCD11, PDCD6IP, PDHA1, PDHB, PDIA3, PDIA4, PDIA6, PDLIM1, PEBP1, PECR, PFAS, PFDN2, PFKP, PFN1, PFN2, PGAM1, PGAM5, PGD, PGK1, PGLS, PGM1, PHB1, PHGDH, PI4K2A, PIGU, PITPNB, PKM, PLAU, PLEC, PLEKHG2, PLIN3, PLOD2, PLS3, PNP, PNPT1, POM121, POR, PPA1, PPAT, PPIA, PPIB, PPM1G, PPME1, PPP1CA, PPP2R1A, PRAF2, PRDX1, PRDX3, PRDX4, PRDX5, PRDX6, PREP, PRKCSH, PRKDC, PRMT1, PRMT5, PROCR, PRPF19, PRPF6, PRPF8, PRRC2C, PSAT1, PSEN2, PSMA1, PSMA2, PSMA3, PSMA4, PSMA5, PSMA6, PSMA7, PSMB3, PSMB5, PSMB6, PSMC1, PSMC2, PSMC3, PSMC4, PSMC5, PSMC6, PSMD1, PSMD11, PSMD12, PSMD13, PSMD2, PSMD3, PSMD4, PSMD6, PSMD7, PSME2, PTBP1, PTDSS1, PTPN1, PTRH2, PTTG1IP, PVR, PXN, PYCR1, PYCR2, PYGB, RAB10, RAB14, RAB18, RAB3GAP2, RAB5C, RAB7A, RACK1, RAD50, RAN, RANBP1, RANGAP1, RAP2B, RARS1, RBM12, RBM14, RBM39, RBM8A, RCC1, RCC2, RDX, RECQL, REEP5, RELA, RFT1, RFX1, RGS20, RHBDD2, RHOG, RHPN2, RIGI, RNH1, RNPEP, RPA1, RPF2, RPL10, RPL10A, RPL11, RPL12, RPL13, RPL14, RPL15, RPL18, RPL18A, RPL19, RPL21, RPL22, RPL23, RPL24, RPL27A, RPL28, RPL29, RPL3, RPL30, RPL31, RPL32, RPL34, RPL35A, RPL36, RPL37A, RPL38, RPL4, RPL5, RPL6, RPL7, RPL7A, RPL8, RPL9, RPLP2, RPN1, RPS11, RPS12, RPS14, RPS15A, RPS16, RPS17, RPS18, RPS2, RPS20, RPS21, RPS23, RPS25, RPS27, RPS28, RPS3, RPS3A, RPS4X, RPS5, RPS6, RPS7, RPS8, RPS9, RPSA, RRAS, RRAS2, RRBP1, RRP12, RRP9, RSL1D1, RSL24D1, RTCB, RTN4, RUSF1, RUVBL1, RUVBL2, S100A11, S100A4, S100A6, SACM1L, SAE1, SAFB, SAMD4B, SAMM50, SARNP, SARS2, SCAMP1, SCAMP2, SCAMP3, SCARB1, SCARB2, SCP2, SCRN1, SDHA, SEC22B, SEC23IP, SEC24C, SEC61B, SEC61G, SEC62, SEC63, SERINC1, SERINC3, SERPINB6, SERPINE1, SERPINH1, SF1, SF3A3, SF3B1, SF3B3, SFN, SFPQ, SFT2D2, SFXN1, SGPL1, SH3BGRL3, SH3GLB1, SHMT2, SLC16A3, SLC25A1, SLC25A10, SLC25A11, SLC25A3, SLC25A5, SLC25A6, SLC29A1, SLC2A6, SLC30A1, SLC30A6, SLC35B2, SLC35E1, SLC35E2B, SLC35F6, SLC35H1, SLC38A1, SLC38A2, SLC3A2, SLC67A1, SLC7A1, SLC7A5, SLCO4A1, SLIRP, SMARCA1, SMC1A, SMC2, SMC4, SMS, SNAP23, SND1, SNRNP200, SNRNP70, SNRPD2, SOD2, SPAG9, SPATS2L, SPCS2, SPINT2, SPR, SPRED2, SPRY1, SPRY2, SPRY4, SPRYD7, SPTAN1, SPTBN1, SQLE, SQOR, SQSTM1, SRM, SRP14, SRP54, SRP68, SRPRA, SRRM2, SRRT, SRSF1, SRSF7, SSR4, SSRP1, STAT1, STAT3, STEAP3, STIM1, STIP1, STOM, STRAP, STT3A, STT3B, STUB1, STX10, STX12, STX6, STX7, STX8, SUMO2, SUN1, SUPT16H, SUPT5H, SWAP70, SYNCRIP, SYNGR2, TAGLN2, TALDO1, TAP1, TAP2, TARS1, TBCA, TBCB, TBCD, TCEA1, TCOF1, TCP1, TECR, TES, TFRC, TGM2, TGOLN2, THRAP3, THUMPD1, TIMM50, TJP1, TKT, TLN1, TM4SF1, TM9SF4, TMED1, TMED10, TMED2, TMEM147, TMEM185B, TMEM230, TMEM245, TMEM41B, TMEM43, TMEM97, TMPO, TMX1, TMX2, TMX3, TMX4, TNFRSF10A, TNFSF9, TNPO1, TNS3, TOMM40, TOP1, TOP2A, TPI1, TPM3, TPP2, TPR, TRA2A, TRA2B, TRAP1, TRAPPC3, TRIM25, TRIM28, TRIP12, TSG101, TSPAN15, TUBA1C, TUBB, TUBB3, TUBB6, TUFM, TXN, TXNDC12, TXNDC17, TXNDC5, TXNRD1, TYSND1, U2AF2, UAP1, UBA1, UBA2, UBE2M, UBE2Z, UFD1, UFM1, UGDH, UGGT1, UGP2, UMPS, UNC45A, UPF1, UPP1, UQCRC2, USO1, USP10, USP14, USP5, VAMP5, VAMP7, VAPA, VARS1, VAT1, VBP1, VCL, VCP, VDAC1, VDAC2, VDAC3, VIM, VKORC1L1, VPS29, VPS35, WARS1, WDR1, WDR43, XPNPEP1, XPO1, XRCC5, XRCC6, XRN2, XXYLT1, YARS1, YWHAB, YWHAE, YWHAG, YWHAH, YWHAQ, YWHAZ, ZC3HAV1, ZDHHC13, ZDHHC15, ZDHHC20, ZDHHC23, ZDHHC6, ZMPSTE24, ZYX

Column: 41587_2023_2030_MOESM3_ESM.xlsx-Supp_Data_8__TurboID_summary-Comments; 41587_2023_2030_MOESM3_ESM.xlsx-Supp_Data_8__TurboID_summary-Unnamed_36; 41587_2023_2030_MOESM3_ESM.xlsx-Supp_Data_8__TurboID_summary-Unnamed_38; 41587_2023_2030_MOESM3_ESM.xlsx-Supp_Data_8__TurboID_summary-Unnamed_74; 41587_2023_2030_MOESM3_ESM.xlsx-Supp_Data_8__TurboID_summary-Unnamed_76; and 1 more
Genes (439): AAMDC, AARS1, ACACA, ACIN1, ACLY, ADAR, AFDN, AGFG1, AHCY, AHNAK, AKAP12, AKR1B1, ALDOA, AMOT, ARGLU1, ARL6IP4, ASNS, ASS1, ATIC, ATP5F1A, ATP5MK, ATP5PO, ATP6V1A, ATP7A, ATXN2L, BCAP31, BCLAF1, BRCC3, BRD4, BZW1, CACYBP, CALD1, CCNB1, CCT2, CCT3, CCT4, CCT5, CCT6A, CCT7, CCT8, CDSN, CFL1, CHERP, CHMP4B, CIAPIN1, CISD1, CISD2, CKAP2, CKAP4, CKB, CLIC1, CLINT1, CLTC, CNN3, COG1, COMMD10, COPB2, CORO1C, COX6C, COX7C, COXFA4, CPNE3, CPSF6, CS, CSDE1, CSE1L, CTTN, CXADR, DARS1, DARS2, DBNL, DCD, DDX1, DDX17, DDX21, DDX23, DDX46, DDX5, DEK, DEPDC7, DHX15, DHX9, DIS3, DNAJA1, DNMT1, DOCK7, DSC1, DSG1, DSG2, DSP, DSTN, DYNC1H1, DYNLL1, EDC3, EEF1G, EEF2, EIF2A, EIF3I, EIF4A3, EIF4B, EIF4E, EIF4G1, EIF4G2, ELAVL1, ELOC, ENO1, EPB41, EPB41L2, EPB41L3, EPRS1, EPS15L1, ERG28, ERH, ESD, ETF1, ETFB, EWSR1, FABP5, FARSB, FASN, FAU, FBL, FEN1, FERMT2, FHL1, FKBP4, FLNA, FLNB, FTSJ3, FUS, GAPDH, GART, GCN1, GNL3, GPR50, GPRIN1, GTPBP4, H1-0, H1-10, H1-2, H1-3, H1-4, H4C1, HADHA, HCFC1, HDLBP, HELLS, HLCS, HMGA1, HMGB2, HNRNPA2B1, HNRNPA3, HNRNPD, HNRNPH1, HNRNPH3, HNRNPK, HNRNPL, HNRNPM, HNRNPR, HNRNPU, HSP90AA1, HSP90AB1, HSP90B1, HSPA4, HSPA5, HSPA6, HSPA8, HSPA9, HSPD1, HSPE1, HSPH1, IARS1, IARS2, IDH3A, IGF2BP1, ILF3, IMPDH2, ITGB1, JUP, KHDRBS1, KHSRP, KPNA2, KRT6B, LAMC1, LAP3, LARS1, LBR, LDHA, LDHB, LMNB1, LRPPRC, LRRC59, LTA4H, LUC7L3, LYPLA2, MACROH2A1, MAGED2, MAP1B, MAP4, MAPRE1, MATR3, MCAM, MCCC1, MDH1, MDH2, MRE11, MTDH, MTHFD1, MYBBP1A, MYH9, MYO6, NAP1L1, NASP, NEFM, NKRF, NOLC1, NONO, NPM1, NSF, NSUN2, NUCKS1, NUCLEOLIN, NUDC, NUP214, PABPC4, PAICS, PARK7, PARP1, PC, PCBP2, PCCA, PCNA, PDAP1, PDCD6IP, PDHB, PDIA3, PDLIM1, PDLIM5, PFN1, PGK1, PHF6, PHGDH, PKM, PKN2, PLS3, PNISR, PNN, PPIA, PPID, PPIG, PPP1R10, PRDX1, PRDX2, PRDX3, PRKDC, PRP4K, PRPF38A, PRPF38B, PRPF8, PSAT1, PSIP1, PSMA1, PSMB2, PSMC5, PSMC6, PTGES3, PUF60, RACK1, RAN, RANBP1, RANBP2, RARS1, RBBP6, RBM14, RBM39, RBM8A, RBMX, RCC2, RNPS1, RPL10, RPL10A, RPL11, RPL13, RPL14, RPL15, RPL18, RPL18A, RPL23, RPL23A, RPL24, RPL27A, RPL28, RPL29, RPL3, RPL30, RPL31, RPL32, RPL34, RPL35, RPL35A, RPL37, RPL37A, RPL38, RPL4, RPL5, RPL6, RPL7, RPL7A, RPL8, RPL9, RPLP2, RPS11, RPS12, RPS14, RPS16, RPS17, RPS18, RPS2, RPS20, RPS23, RPS24, RPS25, RPS3, RPS3A, RPS5, RPS6, RPS7, RPS8, RPS9, RPSA, RRBP1, RSL1D1, RSRC1, RSRC2, RUVBL1, SAFB, SCAMP1, SDHC, SEMG1, SEMG2, SERBP1, SERPINB3, SF3A2, SF3B2, SF3B4, SFPQ, SHMT2, SLC25A5, SLC25A6, SLC38A1, SLC3A2, SNAP23, SNCA, SND1, SNRNP200, SNRNP27, SNRPC, SNRPD2, SNU13, SNX9, SON, SPAG9, SPTAN1, SREK1, SREK1IP1, SRP14, SRP54, SRP68, SRRM1, SRRM2, SRSF1, SRSF10, SRSF11, SRSF2, SRSF3, SRSF4, SRSF5, SRSF6, SRSF7, SRSF9, STIP1, STMN1, STRAP, SUB1, SUCLG1, SYAP1, SYNCRIP, SYNRG, SYTL4, TAGLN2, TCOF1, TCP1, TES, THOC2, THRAP3, TIPRL, TKT, TMPO, TOP1, TP53, TPI1, TPR, TRA2A, TRA2B, TRIM25, TRIM28, TSFM, TTF2, TTK, TUFM, TXN, U2AF2, U2SURP, UBA1, UBA6, UBAP2L, UCHL1, UPF1, USO1, VAPB, VARS1, VBP1, VCP, VDAC1, VDAC2, VIM, WBP11, WDR33, WIPF1, WIPF2, WIPI2, XRCC5, YARS1, YWHAQ, ZC3H15, ZC3HAV1, ZCCHC17, ZDHHC20, ZRANB2
